Paper: PMC6281418
Source: Rummagene, which extracts columns of genes from supplementary tables. Genes are given as human symbols even where the study used another organism, and not in the table's order.

Column: oncotarget-09-36166-s005.docx-0-EnsemblGeneID
Caption: were expressed by both colon and lung tissue Treg cells (Figure 3A, right panel, **Supplementary Table 2C**)
Genes (113): CLEC7A FLT1 CISH ZPBP2 ASB2 GCNT1 PLAGL1 IL33R TNFRSF1B NRIP2 RGS6 PALLD PYCR1 CMTM6 PLA2G4C LHFPL2 XKRX PKHD1 PPP1R26 CDKL2 NR6A1 CD177 STAC PROB1 RAB39A TNFRSF8 SLC7A8 NAMPT ABTB2 XIRP1 RAI2 SOCS2 PCDH1 ALDH1A2 BATF ZNF282 IL13 COL9A2 NDFIP2 PANX2 VDR RASAL1 PDGFA CDH1 C2CD4A SEC14L6 SLC26A4 IL36R LRRC61 MARCKS LGMN FLVCR2 TMPRSS6 GDF7 TTBK1 ZBTB46 LTA HECW2 NTSR1 JDP2 EBI3 FAM184A FAM174B PLN FOXB1 ADTRP PRG4 TCF4 CEACAM1 PCSK1N CYP7B1 CHIT1 LRG1 VSTM4 PAK3 MYO1E CCL22 CXCL13 LAG3 GRAMD2B MAGI1 MYRIP HMOX1 TNFRSF18 LY75 CREB3L3 TBC1D8 TWIST1 TASL GLIS3 GK TSPAN13 INAFM2 TNIP3 NIPAL4 CADM1 TNS3 CABLES1 PKD2 PTCHD1 SLC16A9 DIRAS3 C2CD4B CASR ILDR1 FOXA1 IL1R2 PRLR BTLA ZBED2 TNFRSF4 EDNRB IL10

Column: oncotarget-09-36166-s005.docx-0-GeneName
Caption: were expressed by both colon and lung tissue Treg cells (Figure 3A, right panel, **Supplementary Table 2C**)
Genes (114): DIRAS3 CCL22 CMTM6 ZBTB46 PTCHD1 VDR TNFRSF1B TTBK1 CISH IL10 FAM174B GK TNFRSF4 TNFRSF8 CYP7B1 COL9A2 CDH1 C2CD4B PDGFA MYO1E LRRC61 LY75 C2CD4A GDF7 FLVCR2 SOCS2 NAMPT TBC1D8 PRLR PLA2G4C SLC26A4 IL36R IL33R LAG3 CD177 MAGI1 SLC16A9 LTA ABTB2 PANX2 CDKL2 MARCKS NRIP2 PYCR1 BTLA CASR CXCL13 IL1R2 RAI2 TSPAN13 GLIS3 FAM184A LGMN GCNT1 VSTM4 PCDH1 ZBED2 LHFPL2 MYRIP NDFIP2 ILDR1 PALLD XKRX BATF PKHD1 FLT1 TASL RASAL1 NIPAL4 CC2D2B CHIT1 CLEC7A ZNF282 INAFM2 IL13 CADM1 CABLES1 ZPBP2 ADTRP CEACAM1 PAK3 TNS3 HECW2 EBI3 PCSK1N ALDH1A2 TWIST1 PRG4 PPP1R26 NTSR1 CREB3L3 NR6A1 PLN SLC7A8 HMOX1 SEC14L6 ASB2 PLAGL1 FOXB1 XIRP1 LRG1 TMPRSS6 PROB1 EDNRB PKD2 GRAMD2B TNFRSF18 FOXA1 TCF4 TNIP3 STAC RGS6 RAB39A JDP2
